Paper: PMC4754746 (part 2 of 4)
Gene lists read by software from the paper's tables and supplementary files (Rummagene). Names were converted to human gene symbols, whatever the organism studied; row order is not kept.

Column: srep21181-s7.xls-Female_biased-Unnamed_40
Caption: Supplementary Dataset 6
Genes (428): AAK1, ABI2, ADAM22, ADAM23, ADARB1, ADCY1, ADD2, ADGRL2, AFTPH, AHNAK2, AKAP12, AKAP6, AKT3, AMIGO1, ANK2, ANK3, ANKRD50, APBA1, APP, AREL1, ARFGEF2, ARFGEF3, ARHGAP19, ARHGAP20, ARHGAP32, ARHGAP35, ARHGEF11, ARHGEF12, ARHGEF7, ARHGEF9, ASH1L, ASTN1, ATP1A1, ATP1A3, ATP2A2, ATP2B1, ATP2B2, ATP2B3, ATP2B4, ATP6V1B2, ATP6V1C1, ATP8A2, ATP9A, ATRN, ATRNL1, B4GALT5, BHLHE40, BLTP1, BSN, BTBD9, BTRC, C1QL3, C1orf115, C4orf50, CAB39, CACNA1B, CACNA1E, CACNA1I, CACNB1, CADM3, CALN1, CAMK1D, CAMKK1, CBL, CCKBR, CCND2, CCSER2, CDH8, CDK5R1, CDKL5, CDS2, CDYL2, CELF2, CELSR2, CERT1, CHD5, CHGB, CHRM3, CHRM4, CHRNB2, CHST15, CKAP5, CLCN4, CLOCK, CLSTN2, CLSTN3, CLTC, CLVS2, CMIP, CMTM4, CNKSR2, CNNM1, CNTNAP1, CNTNAP2, CPEB3, CREG2, CUX2, CYFIP2, CYLD, DCLK1, DDI2, DDX6, DGKI, DLG3, DLGAP1, DLGAP2, DMXL2, DNAJC13, DNAJC5, DNAJC6, DNM1, DOCK3, DRD1, DRP2, DYNC1H1, EFR3B, EGR3, EHD3, EIF4G3, ENC1, ENO2, ENTPD4, EPB41L1, EPB41L3, EPHA4, EPHA7, ERC2, FAM135B, FAM168B, FAM234B, FBXO34, FILIP1, FOCAD, FRMPD4, FRY, GABBR2, GABRA3, GALNT17, GAS7, GFOD1, GFRA2, GLS, GLT1D1, GPR158, GPR26, GPRASP1, GRAMD1B, GRIA1, GRIK3, GRIN2A, GRIN3A, GRK3, GRM5, GSK3B, HCN1, HEATR5B, HECTD1, HECTD4, HECW1, HERC1, HERC3, HIPK4, HIVEP2, HK1, HMGCR, HMGCS1, HRH2, HS6ST3, HSPA12A, HSPA4, HSPH1, HTR2A, HTT, HUNK, INPP4A, INPP5F, IPCEF1, IRGQ, ITPR1, JAKMIP1, JCAD, KALRN, KAT7, KCNA1, KCNA4, KCNA6, KCNB1, KCNH1, KCNH5, KCNJ3, KCNJ4, KCNQ3, KCNQ5, KIAA0408, KIAA0513, KIAA1549, KIAA1549L, KIDINS220, KIF1B, KIF21A, KIF3A, KIF3C, KLHL11, KRTAP5-2, KSR2, L1CAM, LARGE1, LARP1, LHFPL4, LMO7, LMTK2, LONRF2, LRRC4, LRRC4C, LUZP1, MADD, MAGEE1, MAGI1, MAP1A, MAP1B, MAP2, MAP2K4, MAP3K9, MAPK9, MAPT, MARCHF6, MCHR1, MEF2D, MFSD6, MGAT5, MICAL2, MPPED1, MRTFB, MSMP, MTCL3, MTUS2, MYCBP2, MYH10, MYO5A, MYT1L, NALF1, NAP1L2, NBEA, NCALD, NEFH, NEFM, NELL2, NF1, NLGN4X, NMNAT2, NOL4, NOLC1, NOS1AP, NPTX1, NPTXR, NR1D2, NR4A2, NRXN3, NSF, NT5DC3, NUAK1, OPCML, OPN3, OR2W3, PAFAH1B1, PAK3, PAK5, PANX1, PCDH1, PCDH19, PCDH7, PCLO, PCSK2, PDP1, PEG3, PEX5L, PGAP4, PHACTR1, PHF24, PI4KA, PIK3CB, PIK3R4, PITPNM3, PLCL2, PLEKHM3, PLK2, PLXNA2, PLXNA4, PNMA8B, POLR3A, PPFIA2, PPL, PPM1H, PRICKLE1, PRICKLE2, PRKCA, PRKCB, PRKCD, PRKCE, PRKCG, PRPF8, PSD3, PTPRN, PTPRO, PTPRT, PUM1, PUM2, RAB3GAP1, RAP1GAP2, RAPGEF2, RASGRF1, RASGRF2, RBFOX1, RBFOX2, REPS2, RGMB, RIMS1, RIMS3, RNF145, RNF6, RNMT, ROCK2, RPL36A-HNRNPH2, RPS6KA3, RYR2, SACS, SAMD12, SBNO1, SCG2, SCN1A, SCN2A, SCN2B, SCN3B, SCN4B, SCN8A, SELENOI, SEZ6, SEZ6L, SGSM1, SHANK2, SHC3, SHISAL1, SIPA1L2, SLC12A5, SLC12A6, SLC24A2, SLC2A3, SLC36A1, SLC38A1, SLC3A1, SLC45A4, SLC6A17, SLC8A1, SLC8A2, SLC9A7, SLIT1, SLIT2, SLITRK1, SLITRK5, SNAP91, SNX30, SORCS1, SORCS3, SORL1, SOWAHB, SPHKAP, SPTAN1, SPTBN2, ST8SIA3, STS, STUM, STX1B, STXBP1, STXBP5, STXBP5L, SULT4A1, SUSD1, SV2A, SV2B, SV2C, SVOP, SYN1, SYN2, SYNGAP1, SYNJ1, SYNPO2, SYT1, SYT13, SYT7, TANC2, TAOK1, TBC1D30, TBC1D8, TBC1D9, TBR1, TCAF1, TENM3, THRB, TLN2, TMEM121B, TMEM130, TMEM132D, TMOD2, TNPO3, TP53BP1, TRIM37, TSPYL1, TTBK2, TTC9, UBE2O, UBQLN1, UBR3, UNC13A, USP32, USP7, USP9X, VPS13D, WDR37, WDR47, WDR7, WDR82, YWHAG, YWHAH, ZBTB18, ZFYVE9, ZNF281, ZNF483, ZNF697

Column: srep21181-s2.xls-Male-Supplementary_Table_1_Male_biased_expression_genes_between_brain_region_at_prenatal_stage
Caption: Supplementary Dataset 1
Genes (38): ADAMTS1, ANXA2, ATF3, AXL, B3GALT1, BTG2, CAVIN1, CD99, COL4A5, COL4A6, DDX3Y, EIF1AY, FBXL7, FSTL1, GEM, ITGA2, KDM5D, KIF26B, LGALS3BP, MSN, NLGN4Y, PCDH11Y, PDLIM1, PLAT, RPS4Y1, SDC2, SDCBP, TAGLN2, TCF19, TCIM, TMSB4Y, TROAP, TSPAN6, USP9Y, UTY, VCAM1, VWF, ZFY

Column: srep21181-s2.xls-Male-Unnamed_4
Caption: Supplementary Dataset 1
Genes (25): AKAP12, APP, CD99, CNR1, COL4A6, DDX3Y, EIF1AY, ELAPOR1, EMX2, KDM5D, KIF3A, MPPED2, NLGN4Y, NRP1, PALMD, PCDH11Y, RPS4Y1, SHTN1, TBL1Y, TKTL1, TMEM132B, TMSB4Y, USP9Y, UTY, ZFY

Column: srep21181-s2.xls-Male-Unnamed_8
Caption: Supplementary Dataset 1
Genes (45): ASMTL, CA12, CAV1, CCND2, CHST7, COL4A2, DDX3Y, EIF1AY, ERF, ESAM, FN1, FREM2, FZD1, GASK1A, GPC3, KDM5D, LITAF, LRRC10B, MALL, MYCBP, NLGN4Y, NMB, NOTCH3, PCDH11Y, PCDH8, PCSK6, PDPN, PROCR, RAMP3, RPS4Y1, SEMA3E, SIRPB1, SLC12A4, SLC16A3, SMCO4, SOX8, SRY, TBL1Y, TMSB4Y, TNC, USP9Y, UTY, WNT11, WNT5A, ZFY

Column: srep21181-s2.xls-Male-Unnamed_12
Caption: Supplementary Dataset 1
Genes (75): ANGPTL2, ARHGEF39, ATF3, C1QTNF5, CD82, CD99, CDCA2, CDH12, CDH4, CDT1, CENPA, CMTM3, COL4A2, COL9A3, CYYR1, DDX3Y, DMRT3, DPPA4, E2F8, EIF1AY, EMP2, EOMES, EPHB4, ETV5, FGFBP3, FKBP10, FOLH1, FSTL1, GPX8, HBA2, HBM, HBZ, HDAC9, HES6, HMG20B, HSPB1, IL32, KCNE4, KDM5D, LOXL1, MDFI, MFAP2, MRC2, MSN, NCAPG2, NFKB2, NHLH1, NLGN4Y, NXN, PCDH11Y, PDPN, PIMREG, PLAT, PLAUR, RAD51, RPS4Y1, SERPINH1, SIX5, SRY, SYDE1, TBL1Y, TCF19, TEAD4, TGIF1, TMSB4Y, UBE2S, USP9Y, UTY, VCAM1, VCL, WDR76, WIPF1, WSCD1, ZFY, ZIC3

Column: srep21181-s2.xls-Male-Unnamed_16
Caption: Supplementary Dataset 1
Genes (68): ADGRF5, AMBN, ANGPTL1, ANXA3, ASS1, ATF3, C1QTNF1, CA2, CD302, CDH5, CDH6, CFH, CLDN1, COL1A2, COL4A1, COL6A3, COL9A3, DDX3Y, DKK2, EDNRA, EGFLAM, EIF1AY, EPAS1, ETS1, FBN2, FN1, FRZB, GPNMB, GPR143, KDM5D, KLHL4, LRRC32, MPPED2, MYL9, MYLK, MYO1B, NID1, NLGN4Y, PAPSS2, PBX3, PCDH11Y, PRG2, RASSF3, RNF217, RORB, RPS4Y1, S100A4, SELE, SEMA5A, SERTAD4, SLC7A11, SRY, TAGLN, TBL1Y, TBX18, TES, TGM2, TIMP3, TINAGL1, TMSB4Y, TTR, USP9Y, UTY, VGLL3, VWF, WWTR1, ZFY, ZNF536

Column: srep21181-s2.xls-Male-Unnamed_20
Caption: Supplementary Dataset 1
Genes (285): ABHD3, ABHD4, ABTB2, ACADVL, ACSBG1, ADGRL2, ADGRV1, ALDOC, AMT, ANXA6, APBB2, ARHGEF26, ASAP3, ASF1B, ATG10, ATP1B1, AXL, BCAN, BMP7, BRD4, BTBD17, C1QL2, C1orf226, C2orf72, CALD1, CAPG, CASP6, CBLN2, CCDC136, CCNA1, CD99, CDC45, CDH20, CDH23, CDH4, CDKN2C, CELSR1, CENPF, CHAF1B, CHD1L, CHRM3, CIT, CLSPN, CNGA3, CNMD, COL26A1, COL4A5, COL4A6, CRB2, CREB5, DAPK2, DDX3Y, DENND2A, DIPK1C, DNMBP, DRC8, DUSP10, DUSP16, DZIP1, E2F1, E2F8, EBF4, ECI2, EDNRB, EEPD1, EFHD1, EFHD2, EGR3, EIF1AY, EIF5B, EMX2, ENC1, EOMES, EPHB3, ERF, ESPL1, ETV5, FAM107A, FAM111A, FAM131C, FBXL7, FBXO27, FBXO32, FGF10, FGFR2, FGFR3, FGFRL1, FKBP9, FLNA, FOXN4, FXYD7, FZD8, GAB1, GABRA5, GAREM2, GATM, GDPD2, GINS4, GLDC, GLI1, GLI2, GLI3, GLIPR2, GOLIM4, GRM4, GSTM5, GULP1, GYG2, H2BC13, HDAC1, HEG1, HEPACAM, HEPN1, HMGN3, HOMER2, HOPX, HSPA2, HSPB1, IGSF11, IMPDH1, INPPL1, IQGAP2, IQGAP3, ITGA2, ITGA6, ITGB5, JPT2, KCNJ10, KCTD16, KDM5D, KHNYN, KIAA1958, KIF18B, KIF19, KIFC1, KLF15, KLHDC8A, KRABD2, LAMB2, LDLR, LGALS3BP, LIPG, LITAF, LMO4, LOX, LOXL1, LRIG1, LRP4, LRRC10B, LRRC4C, LRRTM3, LTBP1, MAOB, MDK, MEGF10, MFGE8, MKI67, MLC1, MMAB, MMD2, MOXD1, MRC2, MSI1, MSN, MT2A, MT3, MXD3, MYH10, MYH9, MYO10, MYO6, MYORG, NASP, NCAPG2, NEUROD1, NEUROD4, NEUROG1, NFATC4, NHERF1, NHLH1, NLGN4Y, NMU, NOG, NOTCH1, NOTCH2, NOTCH3, NPAS2, NRG1, NRP1, NT5C, PALLD, PARD3B, PBXIP1, PCBD2, PCDH11Y, PCDH7, PDE3A, PDGFD, PDLIM3, PDLIM7, PDPN, PEA15, PGM1, PHF19, PHLDA1, PLAT, PLCB1, PLCE1, PLD2, PLEKHA7, PLPP3, PLXNB1, PON2, PPP1R17, PPP1R1A, PRDM16, PROM1, PRR11, PSAT1, PTBP1, PTCH1, PTPRM, RAB31, RBP4, RCAN3, RECQL4, RELL1, RFX4, RGS20, ROBO1, RPH3A, RPS4Y1, RTL5, S1PR1, SALL1, SEMA5B, SEPTIN9, SHROOM3, SLC1A3, SLC2A10, SLC35F1, SLC4A2, SORBS3, SOX21, SOX3, SOX8, SOX9, SPAG5, SPECC1, SPRY1, SRI, SSTR2, STX10, SULT1C4, SYT9, TACC3, TAPBP, TFDP2, TGIF1, TJP1, TLE1, TMEM131L, TMEM132B, TMEM200C, TMEM74B, TMSB4Y, TMTC2, TNC, TONSL, TROAP, TTYH1, USP9Y, UTY, VAT1L, VEGFB, WDR62, WIF1, WLS, WSCD1, XRCC2, YBX2, YPEL4, ZFHX4, ZFY, ZSCAN1

Column: srep21181-s2.xls-Male-Unnamed_24
Caption: Supplementary Dataset 1
Genes (46): ADAMTS1, ADTRP, AFF2, AKAP7, ATF3, CDHR1, CIDEA, CXCL8, DDX3Y, EIF1AY, EOMES, EPHA3, EPHA8, ETV5, FABP7, GALNT9, HDAC9, KCNF1, KDM5D, LGI2, MOB3B, MYL4, NCALD, NEFM, NLGN4Y, NXPH3, PARM1, PCDH11Y, PLXNA4, RERG, RPS4Y1, SEMA3E, SMOC1, SOX3, SPRR2G, STAC2, STC1, STYXL1, TMSB4Y, UBE2C, USP9Y, UTY, VXN, ZDHHC22, ZFY, ZNF423

Column: srep21181-s2.xls-Male-Unnamed_28
Caption: Supplementary Dataset 1
Genes (57): A2M, ADM5, APLNR, CCND2, CCR1, CDH20, CDK17, CLDN11, COL1A2, CX3CR1, DAB1, DDX3Y, DRD1, EBF1, EDIL3, EIF1AY, ETV1, FLRT3, GFRA1, GFRA2, GIMAP6, HS3ST4, HS6ST2, KCNE1, KCNIP4, KDM5D, LHFPL3, LYPD1, MAF, NDNF, NETO1, NLGN4Y, OLFML3, OR2L13, PCDH11X, PCDH11Y, PROKR2, PTGER3, RARB, RELN, RPS4Y1, SFRP1, SLC35F4, SLC5A7, SLCO2B1, SSTR1, ST8SIA6, SYT6, TGFBR2, TLE4, TMEM196, TMSB4Y, TRHDE, UGT8, USP9Y, UTY, ZFY

Column: srep21181-s2.xls-Male-Unnamed_32
Caption: Supplementary Dataset 1
Genes (640): ABHD3, ABHD4, ACBD7, ACSBG1, ACSF2, ACSS1, ACSS3, ACTN1, ADA2, ADAMTS1, ADAMTS9, ADGRA1, ADGRL2, ADSS1, AEBP1, AGTRAP, AIF1L, AK2, ANG, ANGPTL2, ANKFN1, ANKRD2, ANO5, ANOS1, ANXA11, ANXA2, ANXA5, ANXA6, ARAP3, ARHGEF26, ARID5B, ASF1B, ASPM, ATAD2, ATF3, ATOH8, ATP1A2, ATP1A4, ATP2B4, AURKA, AURKB, AXL, BBX, BCAM, BCHE, BCL2L11, BDH2, BEND7, BIRC5, BLM, BMF, BMP7, BMPR1B, BRCA1, BRCA2, BRIP1, BTBD17, BTG1, BTG2, BTN2A2, BUB1, BUB1B, C10orf105, C1QTNF5, C5orf34, CA14, CA2, CALD1, CAPG, CARD8, CASP7, CASQ1, CCDC8, CCNA2, CCNB1, CCNB2, CCNE1, CCNJL, CD164, CD177, CD248, CD82, CD99, CDC14A, CDC20, CDC25A, CDC25C, CDC42EP4, CDC45, CDCA2, CDCA3, CDCA5, CDCA7, CDCA7L, CDCA8, CDH12, CDH20, CDHR1, CDK1, CDK2, CDKN2C, CDT1, CENPA, CENPK, CENPM, CENPN, CENPO, CEP55, CFAP300, CHAF1B, CHRDL1, CHST14, CHST7, CHST9, CIT, CKAP2L, CKS2, CLDN10, CLIC1, CNGA3, CNN3, CNTLN, COL11A1, COL1A1, COL4A5, COL4A6, COL5A1, COL9A1, CPAMD8, CPQ, CPXM1, CRABP1, CREB3L2, CRISPLD1, CRYZ, CSRNP1, CSRP1, CTDSP1, CXXC4, CXXC5, CYBRD1, CYP39A1, CYREN, CYYR1, DAPK2, DCBLD2, DCHS2, DCXR, DDAH1, DDX3Y, DEPDC1, DEPDC1B, DEXI, DHRSX, DIO2, DIPK1C, DIPK2A, DLGAP5, DNAH11, DOCK1, DOK1, DOK2, DPY19L1, DPY19L4, DRAM1, DSN1, DTL, E2F1, E2F7, E2F8, ECHDC2, ECI1, ECT2, EDIL3, EEPD1, EFHD1, EFHD2, EFNA4, EGFR, EIF1AY, ELN, EMILIN2, EMILIN3, EMP2, EMP3, ENOSF1, EOMES, EPB41L2, EPDR1, EPHA4, EPHB3, EPHB4, ERAP1, ESCO2, ESYT1, ETV5, EXO1, FAH, FAM107A, FAM111A, FAM114A1, FAM167A, FAM181A, FANCD2, FANCI, FAXDC2, FBLN7, FBN2, FBXO5, FGF19, FGF2, FGFR1, FGFR2, FGFRL1, FIGN, FKBP10, FOLH1, FOXC2, FOXM1, FST, FSTL1, FUCA2, FUOM, FZD1, FZD6, FZD8, GAB1, GAL, GALM, GAS2, GAS2L3, GATM, GDPD2, GGACT, GINS1, GM2A, GNG5, GOLIM4, GPC3, GPC6, GPR141, GPR50, GPRC5B, GPSM2, GPX8, GRAMD1C, GSTM5, GSX2, GTSE1, GULP1, GYG1, H1-2, H2AX, HASPIN, HELLS, HEPH, HES1, HJURP, HLA-A, HMGB2, HMMR, HOPX, HS6ST2, HSPA2, HSPA4L, HSPB1, HTR2A, ID4, IFI44L, IFITM3, IGFBP4, IGSF11, IKBIP, IL13RA1, IL33, ILDR2, INCENP, INHBB, IQGAP1, IQGAP2, IQGAP3, IRF2, ITGA6, ITGB1, ITGB8, ITPKB, JAG1, JAM2, KANK2, KCNJ10, KDM5D, KIF11, KIF14, KIF15, KIF18A, KIF19, KIF20A, KIF22, KIF23, KIF24, KIF2C, KIF4A, KIFC1, KLF15, KLHDC8A, KNL1, LACTB2, LAMA1, LAMB2, LAMP5, LATS2, LDLR, LDLRAD3, LFNG, LGALS3BP, LHFPL3, LIFR, LITAF, LIX1, LMCD1, LNPEP, LOX, LPAR4, LRIG1, LRIG3, LRP10, LRP4, LRRC10B, LRRC8C, LRRN1, LTBP1, LYPD6, MAGI1, MAGT1, MAP3K20, MASTL, MAT2B, MBNL1, MCM10, MCM2, MCM3, MCM8, MDFIC, MEGF10, MEIS1, MELK, MEST, MFAP2, MFAP4, MFGE8, MFNG, MGMT, MIS18BP1, MLC1, MMP14, MMS22L, MOB3B, MRC2, MS4A4A, MSN, MSRB3, MTAP, MTFR2, MTMR11, MXD3, MXRA8, MYBL1, MYBL2, MYH11, MYO10, NCAPG2, NCAPH, NDC80, NEIL3, NEK2, NEK6, NEK7, NEMP1, NEMP2, NEUROD4, NFATC4, NFE2L2, NHERF1, NHLH1, NKAIN3, NLGN4X, NLGN4Y, NMU, NOG, NOTCH2, NPAS3, NR2E1, NRARP, NSUN7, NUF2, NUSAP1, NXN, OAF, ODAD2, ORC1, OTOS, P2RY1, PABPC5, PALLD, PAM, PAQR8, PARD3, PARP14, PARP4, PARPBP, PARVA, PAWR, PAX6, PBK, PBX3, PBXIP1, PCDH11Y, PCDH18, PCLAF, PCSK1, PDGFD, PDGFRB, PDGFRL, PDLIM1, PDLIM3, PDLIM5, PDPN, PEX2, PGM1, PHGDH, PHLDA1, PIMREG, PIPOX, PKMYT1, PKN3, PLAT, PLBD1, PLCE1, PLEKHA7, PLIN3, PLK1, PLOD2, PLPP3, PLSCR1, PLSCR4, PMAIP1, PMCH, PMP22, POC1A, POGLUT3, POMC, PON2, POU3F2, POU3F4, PPP1R17, PPP1R3B, PPP1R3D, PRC1, PRELID2, PREX1, PRMT2IP, PRRX1, PRSS35, PSAT1, PTBP1, PTGR3, PTN, PTPRG, PTTG1, RAB32, RAD51, RAD51AP1, RAD54L, RASGRP1, RASSF8, RBPMS, RCN1, RCOR2, RDH10, RFTN2, RFX4, RGS16, RGS3, RHOJ, RHPN2, ROR1, RPS4Y1, RRM2, RUMY1, RXRA, S100A4, S1PR1, S1PR3, SASH1, SCARA3, SDC2, SDC4, SELENBP1, SEPTIN10, SEPTIN9, SERPINB1, SERPINH1, SFRP1, SFRP2, SFXN5, SGO1, SGO2, SHCBP1, SHMT1, SIRPA, SIVA1, SIX3, SIX5, SKA1, SKA3, SLC12A4, SLC12A7, SLC13A5, SLC15A2, SLC1A3, SLC2A10, SLC2A12, SLC2A4RG, SLC35G2, SLC4A2, SLC4A4, SLC7A3, SLITRK2, SMAD3, SMC2, SMC4, SMO, SNCAIP, SNX33, SOAT1, SOX2, SOX21, SOX6, SOX8, SPARC, SPC24, SPC25, SPHK1, SPR, SRPX, SRY, STC2, STK3, STK33, STK39, STOM, STON2, STXBP6, SUCLG2, SULT1C4, SYDE1, SYPL1, TACC3, TBL1X, TBL1Y, TCF19, TCIM, TEAD1, TEAD3, TENM4, TGIF1, TGIF2, THBS2, THNSL2, TIMELESS, TIMP1, TIMP3, TJP2, TK1, TKTL1, TLCD1, TMBIM1, TMEM123, TMEM132B, TMEM132D, TMEM140, TMEM170A, TMEM221, TMEM47, TMSB4Y, TMTC2, TNC, TNFAIP8, TNFRSF10D, TNFRSF11B, TNFRSF1A, TNNI1, TNNT3, TNS1, TONSL, TOP2A, TPX2, TRIB2, TRIM25, TRIP10, TRIP6, TSC22D4, TSPAN11, TSPAN6, TST, TTK, TTPA, TTR, TTYH1, TUBB6, TULP3, TWSG1, TYMS, TYW3, UBE2C, UNCX, USP9Y, UTY, VCAM1, VCAN, VCL, VEPH1, VIM, WDR76, WEE1, WIPF1, WSCD1, YAP1, YES1, ZBTB42, ZDHHC22, ZEB1, ZFY, ZIC1, ZIC2, ZIC3, ZIC5, ZNF423, ZNF521, ZWINT

Column: srep21181-s2.xls-Male-Unnamed_36
Caption: Supplementary Dataset 1
Genes (244): ABCA8, ABHD3, ABHD4, ADA, ADAMTS15, AEBP1, ALYREF, ANGPTL2, ANKRD9, ANLN, APOC1, APOD, APOE, ATF3, ATP1A2, BAG3, BCAM, BGN, BIRC5, BPI, BTBD17, BTG2, C1R, C1orf122, CAPG, CAPN6, CCN2, CCNB2, CD248, CD63, CD9, CD99, CDC25C, CDC42EP4, CDKN1A, CEBPB, CEBPD, CENPW, CIB1, CKS2, CLEC3B, CLU, CLYBL, CNGA3, COL13A1, COL1A1, COL1A2, COL2A1, COL5A1, COL6A2, COL9A3, CREB3L1, CRIP1, CRYAB, CSRP1, DBI, DCXR, DDX3Y, DEXI, DIAPH3, DLK1, DOCK1, DOK1, DPM3, DSN1, DTYMK, ECI1, EDN3, EFEMP1, EFEMP2, EIF1AY, ELN, EMP2, ENO1, EPDR1, EPHB3, ESCO2, ESYT1, ETV5, FAM20A, FAXDC2, FBLN2, FBLN5, FGFR3, FMOD, FUCA2, FUZ, FZD9, G6PC3, GALM, GPC6, GPR141, GPRC5B, GPRC5C, GSTM5, GSTZ1, HBZ, HES6, HLA-A, HLA-E, HMG20B, HOPX, HS6ST2, HSPB1, HSPB2, IFITM2, IFITM3, IGFBP6, ITGA6, JAM2, JDP2, KDM5D, KIF11, KIF19, KIF22, KIF23, KPNA2, LAMB2, LGALS3, LGI2, LGR6, LIPG, LITAF, LIX1, LRP10, LRRN1, MAD2L1, MAT2B, MCUB, MGMT, MLC1, MOB3B, MRC2, MS4A4A, MSN, MSRB3, MT2A, MYL1, MYL3, MYL4, MYL9, NECTIN2, NHERF1, NLGN4Y, NMU, NR4A1, NUPR1, OIP5, OLFML2B, PACSIN3, PAQR8, PARP4, PARVA, PBXIP1, PCDH11Y, PDGFD, PDLIM4, PDLIM7, PDPN, PEX2, PGM1, PHETA2, PHLDA2, PKP2, PLAUR, PLEKHB1, PLP1, PLPP3, PLTP, POLD4, POLR2L, PON2, PPP1R14A, PRDX4, PRELP, PSAT1, PSMG1, PSRC1, RAB20, RAD51, RCN1, RERGL, RGS16, RHOC, RLBP1, RMI2, RNASEH2A, RND2, ROMO1, RPS4Y1, RRM2, RXRA, S100A6, SDC1, SDC2, SELENBP1, SERTAD1, SERTAD3, SHC1, SHCBP1, SHMT1, SIVA1, SLC1A3, SLC2A1, SLC30A3, SMPX, SNRPB, SOCS3, SOD3, SPMIP6, SPR, SRY, STK26, STOM, TIMP1, TMEM47, TMSB4Y, TMTC1, TNFRSF1A, TNNC1, TNNC2, TNNI1, TNNI2, TNNT2, TPI1, TRIM47, TSC22D4, TSPO, TST, TTR, TTYH1, TUBA1B, TUBA1C, TUBB4B, UQCC3, USP9Y, UTY, VASN, VCAM1, VEPH1, WNT5B, WSCD1, YBX3, ZFY

Column: srep21181-s2.xls-Male-Unnamed_40
Caption: Supplementary Dataset 1
Genes (50): ABLIM1, ADIRF, AFF2, ANOS1, ATF3, BCAM, CCN2, CDHR1, CRIM1, CUX2, CXCL8, DDX3Y, DHCR7, EIF1AY, EPHA8, HDAC9, HSPA2, IFITM2, INSIG1, KCNE4, KDM5D, KIF1A, KITLG, LDLRAD4, LGI2, MC5R, NEK6, NEO1, NLGN4Y, NT5DC3, OR7D2, PARM1, PCDH11X, PCDH11Y, PLXNA4, PNPLA3, PROKR2, PTPRT, RPS4Y1, SCD, SPTBN1, STAC2, TFPI, TMSB4Y, USP9Y, UTY, VWF, YBX3, ZFY, ZNF423

Column: srep21181-s2.xls-Male-Unnamed_44
Caption: Supplementary Dataset 1
Genes (162): ANGPTL2, ANLN, ANXA2, ARSI, ASF1B, BMP4, BMP5, C16orf89, CAVIN3, CD14, CD248, CD36, CD99, CDC42EP1, CDH5, CDK2, CDT1, CHODL, CHST14, CLDN11, CLEC3B, COL11A1, COL18A1, COL1A1, COL1A2, COL3A1, COL4A1, COL4A2, COL4A6, COL5A1, COL5A2, COL6A2, COL6A3, COLEC12, CPAMD8, CPXM1, CPZ, CRABP1, CTHRC1, CXCL12, DAB2, DDX3Y, DMRTA2, DPPA4, DSG2, DSP, E2F1, E2F7, EIF1AY, ENPP6, EOMES, EPHB4, ERBB2, ESM1, ESPL1, F13A1, FAM114A1, FBN2, FMOD, FN1, FOXC2, FOXM1, FZD2, GAS2L3, GJB2, GLI1, GLI2, GPNMB, H2BC11, HEY2, HJURP, HMG20B, HSPB1, HTRA3, IGF2, INSM1, IQGAP2, ISLR, ITGA2, ITGBL1, ITIH2, ITPRIP, KANK2, KDM5D, KIF18B, LAMA1, LAMA4, LRRC10B, LSR, MADCAM1, MCM3, MDFI, MDK, MELK, MFAP2, MFAP4, MFNG, MKI67, MMP14, MMP2, MRC2, MSX1, MXD3, MYBL2, NEUROD4, NFATC4, NID1, NID2, NLGN4Y, NOTCH3, NR2F2, OGN, OLFML1, OLFML2B, OLFML3, OSR1, PBX3, PCDH11Y, PCOLCE, PDGFRL, PDLIM1, PDPN, PIMREG, PLAT, PLXNC1, PROCR, PTGDS, QPRT, ROR2, RPS4Y1, S100A11, SERPING1, SERPINH1, SFRP2, SIX3, SIX5, SKA1, SLC22A6, SLC22A8, SLC6A13, SLC6A20, SOCS1, SPP1, STC1, STRA6, SVIL, SYDE1, TCF19, TEAD2, TGIF1, TGIF2, THSD4, TMEM132C, TMSB4Y, TROAP, TWIST1, USP9Y, UTY, WDR62, WNT6, ZFY, ZIC1

Column: srep21181-s2.xls-Male-Unnamed_48
Caption: Supplementary Dataset 1
Genes (294): ABHD2, ADAM22, ADAM23, ADCY1, ADCY5, ADGRL2, AFAP1, AFF4, AHR, AKAP11, AKAP5, AKAP9, AKT3, ALCAM, ANK2, ANK3, ANKRD12, ANKRD45, APC, ARHGAP20, ARHGAP26, ARHGAP32, ASAP2, ASH1L, ASXL3, ATP2A2, ATP2B1, ATP2B2, ATP8A1, ATRN, ATRX, ATXN1, BDP1, C3orf70, CACNA1E, CACNG5, CADM2, CALN1, CAMK2A, CCSER2, CDC42BPA, CDH11, CDH8, CDKL5, CEP170, CHL1, CNNM1, CNTN1, CNTN4, CNTNAP2, CNTNAP3, CNTNAP5, COL25A1, COL4A1, COLGALT2, CRIM1, CSMD3, CX3CR1, DCHS2, DDX21, DDX3Y, DGKI, DICER1, DIO2, DIP2C, DLC1, DLG2, DLGAP2, DNM3, DOCK3, DPP8, DRD1, EGFR, EGR3, EIF1AY, ELMOD1, ENTPD3, EPAS1, EPHA4, EPHA7, ERC1, ETV5, FAM13B, FAM234B, FAT2, FAT3, FBXL17, FHDC1, FN1, FOXO1, FOXP1, FRAS1, FRMPD4, FRY, GABBR2, GABRB2, GABRG3, GAS7, GATAD2B, GNAL, GPD1L, GPD2, GPR155, GPR158, GPR55, GPR63, GREM2, GRIA1, GRIA2, GRM3, GRM5, GSTM1, GUCY1A1, GUCY1B1, HECTD4, HIVEP2, HOMER1, HPCAL4, HRH2, HSPA12A, IDS, IFNLR1, INHBA, IPCEF1, ITPR1, JMY, KCNA1, KCNAB1, KCNB1, KCNJ2, KCNK2, KCNQ5, KDM5D, KDR, KIAA0513, KIAA1549, KIF1B, KIF3A, KIF5C, KL, KMT2C, LAMC2, LATS1, LDLRAD4, LMO3, LMTK2, LONRF2, LPIN2, LRRTM3, LUZP2, MAN1A1, MAP1B, MAP2, MAPRE2, METTL21C, MGAT4A, MICAL3, MME, MRTFB, MTUS2, MYCBP2, MYO5A, MYO9A, MYT1L, NAV1, NAV3, NBEA, NCAN, NCOA1, NCOA2, NEDD4L, NETO1, NID1, NLGN4Y, NPAS2, NPNT, NR1D2, NR4A3, NRXN3, NTRK2, P2RY1, PCDH1, PCDH11X, PCDH11Y, PCDH7, PCDHB11, PCLO, PCSK2, PDE10A, PDE6H, PDE7B, PDGFRA, PDZD2, PDZD8, PHF24, PIK3R1, PLCB1, PLEKHA2, PPFIBP1, PPP1R9A, PPP3CA, PPP3R1, PRICKLE2, PRKAA2, PRKCA, PRKCE, PTGFRN, PTPRD, PTPRJ, PTPRM, PYGO1, RAB31, RAPH1, RASGRF1, RFPL1, RGS7BP, RGS8, ROBO2, ROCK2, RPS4Y1, RPS6KA5, RYR2, SAMD12, SCN3B, SEMA3E, SEMA6D, SERINC5, SERTAD4, SHANK2, SHISA9, SIK3, SIRPB1, SKAP2, SLC12A6, SLC1A2, SLC23A2, SLC35F1, SLC4A4, SLC6A1, SLC9A7, SLIT1, SMG1, SMOC2, SNX29, SORBS2, SORCS3, SORL1, SPATA13, SPHKAP, SPOCK3, SPTBN1, SRGAP2B, ST8SIA3, STATH, STRIP2, SV2C, SYNJ1, SYNPR, SYT1, SYT10, SYT6, TACR1, TANC2, TBL1Y, TCF20, TENM1, TENM3, THRB, TLE4, TMEM131, TMEM181, TMSB4Y, TNR, TSHZ2, TSPAN9, TTLL7, TTPAL, TULP4, USP9Y, UTY, VCAN, VPS13D, VWF, WDR17, WDR7, YLPM1, ZCCHC14, ZFHX3, ZFHX4, ZFY, ZKSCAN2, ZNF37A, ZNF770, ZNF91

Column: srep21181-s2.xls-Male-Unnamed_52
Caption: Supplementary Dataset 1
Genes (13): COL15A1, DDX3Y, EIF1AY, KDM5D, NLGN4Y, PCDH11Y, PCSK9, RPS4Y1, SEMA3E, TMSB4Y, USP9Y, UTY, ZFY

Column: srep21181-s2.xls-Male-Unnamed_56
Caption: Supplementary Dataset 1
Genes (106): ACSF2, ADAMTS15, AEBP1, AGTRAP, ANXA11, ATF3, BMP6, C1QA, C1QTNF5, C1R, CAVIN3, CCN2, CD14, CD163, CD248, CD4, CDH12, CDKN1A, CNN2, COL4A1, COL4A2, COXFA4L2, CPQ, CSF1, CXCL8, CYB5R2, DDX3Y, DHRS3, EGR2, EIF1AY, ELN, EPHA4, EPHB3, ERF, FBLN5, FCGRT, FNDC9, GAR1, GEM, GMFG, GPNMB, HBA1, HBA2, HBZ, HLA-E, HLX, HTR2A, IFITM2, IFITM3, IGFBP4, IL32, JDP2, KDM5D, LAMB2, LAMC3, LGALS1, LSR, LXN, MFAP4, MGST2, MRC2, MS4A6A, NID1, NLGN4Y, NOTCH3, NPC2, OLFML2B, OLFML3, PARP4, PCDH11Y, PDGFRB, PLSCR1, PLTP, PMP22, PPIC, PRELP, PROCR, PRSS35, PSMB8, PTMS, RAMP2, RDH10, RHOC, RNASE1, RPS4Y1, SASH1, SELE, SERPING1, SERPINH1, SPARC, SRPX, TCN2, TGM2, TIMP1, TMEM51, TMSB4Y, TNFRSF1A, TTR, USP9Y, UTY, VCAM1, VCL, VWF, WIPF1, ZFP36L1, ZFY

Column: srep21181-s12.xls-AD-Male_Prenatal; srep21181-s12.xls-AD-Unnamed_1
Caption: Supplementary Dataset 11
Genes (193): A2M, ABLIM1, ADGRA1, ADSS1, AHR, ANK3, ANKRD2, ANXA11, ANXA6, APBB2, APOD, APP, ASPM, ATP2B1, ATP8A1, ATXN1, BEND7, BMP4, BMP7, CA2, CAMK2A, CAPN6, CARD8, CASP7, CAV1, CCN2, CCR1, CD163, CD36, CD82, CD9, CD99, CDC20, CDH11, CDHR1, CDK1, CDKN1A, CDT1, CEP55, CFH, CNNM1, COL1A1, COL25A1, COL6A2, CSF1, CXCL12, CXCL8, DAB2, DCHS2, DDX21, DIO2, DNMBP, DOK1, DRD1, E2F1, EDNRA, EDNRB, EGR2, EGR3, ELN, ENO1, EPHA4, EXO1, FANCD2, FGF2, FGFR1, FGFR2, FLNA, FN1, FOLH1, FOXO1, GAL, GFRA1, GPC3, GPR158, GRIA1, GRIA2, GSTM1, GSTM5, GSTZ1, GYG2, HDAC1, HLA-E, HOMER1, HRH2, HSPA2, HTR2A, IGF2, IGFBP6, INSIG1, ITGA2, ITGB1, ITIH2, ITPRIP, JAG1, KDR, KIF11, LDLR, LIPG, LMO4, LOX, LOXL1, LRRTM3, MALL, MAOB, MAP1B, MAP2, MASTL, MCM10, MKI67, MME, MMP14, MMP2, MS4A4A, MS4A6A, MSRB3, NECTIN2, NEFM, NETO1, NEUROD1, NFATC4, NFKB2, NOTCH1, NOTCH3, NRG1, NRP1, NTRK2, ODAD2, P2RY1, PAM, PAPSS2, PARD3, PAWR, PCDH11X, PCSK1, PCSK2, PCSK9, PDLIM1, PDZD2, PDZD8, PEA15, PIK3R1, PLAT, PLCE1, PPP1R1A, PPP3CA, PRG2, PRKCA, PSRC1, PTBP1, PTGER3, PTMS, RAD51, RARB, RBP4, RELN, RNASE1, RXRA, SELE, SHTN1, SLC1A2, SLC2A1, SLC5A7, SLC6A1, SLC9A7, SMAD3, SOAT1, SORCS3, SORL1, SPARC, SPP1, SSTR1, SSTR2, SVIL, SYNJ1, SYT1, TACC3, TCN2, TFPI, TGFBR2, TGM2, THRB, TNFRSF11B, TNFRSF1A, TNS1, TSPAN9, TWIST1, VCAM1, VCL, VWF, WIF1, ZEB1, ZWINT

Column: srep21181-s12.xls-AD-Male_Purberty
Caption: Supplementary Dataset 11
Genes (109): ACSL5, ADAP1, AIF1, AKR1C3, AKT1S1, ALOX5AP, AS3MT, BSG, C12orf57, CBR1, CCDC167, CDK4, CENPX, CKB, CNTFR, COMT, COMTD1, CPE, CST3, CUEDC2, CXCL10, DCN, DDIT4, DECR1, DEPP1, DPP7, EIF4EBP1, ELANE, EPHX1, FAM3A, FOSB, FPR1, FRA10AC1, FTL, GAD2, GBP1, GPX4, GSTP1, HINT2, HLA-C, HMOX1, HNRNPCL1, HSD17B10, HSPA1A, HSPA1B, HSPA6, ICAM2, IFI27, IFI44, IFIT3, IL6ST, IRF8, ITGB2, ITM2B, JUN, JUNB, LHPP, LTF, MAP2K2, MBP, MRPL43, MX1, NDRG2, NDUFA3, NDUFB7, NDUFB8, NDUFB9, NDUFS6, NDUFS8, NPY, NQO1, OAS1, OLIG2, OLR1, PARD6A, PCBD1, PDIA2, PEMT, PIN1, PLCD1, PLP2, PMF1, PNMT, PNP, PPP1R1B, PRDX5, PSENEN, PTH1R, RIDA, RPS3A, RRAD, S100A1, S100A10, S100A12, S100B, SDS, SEC31B, SERPINA3, SFXN4, SIRT2, SMPD2, TMEM106B, TPT1, TRAPPC6A, TXN2, TYROBP, UCP2, USF2, ZCCHC24

Column: srep21181-s12.xls-AD-Unnamed_4
Caption: Supplementary Dataset 11
Genes (109): ACSL5, ADAP1, AIF1, AKR1C3, AKT1S1, ALOX5AP, AS3MT, BSG, C12orf57, CBR1, CCDC167, CDK4, CKB, CNTFR, COMT, COMTD1, CPE, CST3, CUEDC2, CXCL10, DCN, DDIT4, DECR1, DEPP1, DPP7, EIF4EBP1, ELANE, EPHX1, FAM3A, FOSB, FPR1, FRA10AC1, FTL, GAD2, GBP1, GPX4, GSTP1, HINT2, HLA-C, HMOX1, HNRNPCL1, HSD17B10, HSPA1A, HSPA1B, HSPA6, ICAM2, IFI27, IFI44, IFIT3, IL6ST, IRF8, ITGB2, ITM2B, JUN, JUNB, LHPP, LTF, MAP2K2, MBP, MRPL43, MX1, NDRG2, NDUFA3, NDUFA7, NDUFB7, NDUFB8, NDUFB9, NDUFS6, NDUFS8, NPY, NQO1, OAS1, OLIG2, OLR1, PARD6A, PCBD1, PDIA2, PEMT, PIN1, PLCD1, PLP2, PMF1, PNMT, PNP, PPP1R1B, PRDX5, PSENEN, PTH1R, RIDA, RPS3A, RRAD, S100A1, S100A10, S100A12, S100B, SDS, SEC31B, SERPINA3, SFXN4, SIRT2, SMPD2, TMEM106B, TPT1, TRAPPC6A, TXN2, TYROBP, UCP2, USF2, ZCCHC24
